Source: Rummagene, which extracts columns of genes from supplementary tables. Genes are given as human symbols even where the study used another organism, and not in the table's order.

Genes (35): ARRDC3, BATF2, CREB5, CSF1, DDX60, FOSB, GJB1, HIVEP1, IFIT2, IFITM1, IFNB1, IL32, KLF4, MAOB, NFKBIA, NR1D1, NR4A3, NUAK2, OAS1, OAS2, PMAIP1, REL, RND1, RSAD2, SERPINE1, TM4SF4, TMT1B, TNF, TNFAIP2, TNFAIP3, TRAF1, TRIM22, TYMP, XAF1, ZC3H12A
Column: mmc1.xlsx-Table_S7-Table_S7_List_of_35_core_genes
Caption: Multimedia component 1

Genes (27): BATF, BCL11A, CEBPB, CTCF, ETS1, FOSL1, FOSL2, HNF4A, HNF4G, IKZF1, JUN, JUND, MAFK, MEF2A, NFIC, NR3C1, PRDM1, RELA, RFX5, RXRA, SRF, STAT1, STAT2, STAT3, TBP, TEAD4, TF
Column: mmc1.xlsx-Table_S8-Unnamed_3
Caption: Multimedia component 1

Paper: PMC10166720
